Paper: PMC8357635
Gene lists read by software from the paper's tables and supplementary files (Rummagene). Names were converted to human gene symbols, whatever the organism studied; row order is not kept.

Column: JEV2-10-e12135-s001.docx-0-Gene_name
Caption: for their expressions in a paired sample of HCC tissues and non‐tumorous liver tissue (**Figure S1A**)  Supporting information  Click here for additional data file
Genes (33): ARPC2 CNTN1 PLXDC2 NPTX1 P4HB COL5A1 ALDH1A1 HSPB1 B4GAT1 COL1A2 PARVB GDI2 MRC2 PSMA2 TPI1 CD9 SPP1 LMNA AHNAK MASP1 FAT4 FGG NUTF2 LRP1 ILK NACA KPNB1 PIP4K2A LDHA CFL1 TNC THBS3 RELN

Column: JEV2-10-e12135-s002.xlsx-Full_list-Gene_names
Caption: spectrometry analysis was applied to determine the proteomic profiles of MHCC97L Vector‐ and Rab20‐EV (**Table S1**)  Supporting information  Click here for additional data file
Genes (336): DEAF1 CREG1 COL9A1 FGL1 FAT4 ANGPTL3 FAT1 VNN1 GSN ADAMTSL2 DNAH17 KRT10 HSPA13 COL5A2 PCOLCE2 SDCBP PCOLCE COL2A1 IGF2R MTAP COL12A1 LAMA3 MED22 ME1 CTSC TGFBI LGALSL KRT20 BTF3 HMGB2 CRYZ PSMB6 FERMT3 KRT8 CAPNS1 EXT1 EEF1D ACTN4 SFPQ SERPINC1 NEU1 TECTA UTY PRG4 RAP1B ACTR1A TUBA1C HMCN1 COL5A1 H3C15 LDHB TUBA4A GFPT1 MVP OLFML3 FN1 STAB1 NAP1L1 KRT2 NID1 MGAT2 EIF4A1 OGN COMP APOC3 CAPZA2 NPM1 YWHAQ COL4A1 LAMB2 PZP PARVB TFPI CTSB SVEP1 MYL6 H3C1 RPS4X LDLR CDH11 NUCB1 HBA2 HSP90AB1 TAGLN2 GNB1 FBN2 LGALS4 FBN1 SSC5D PSMA2 ARPC2 RPLP1 PCYOX1L RPL5 CCN2 C5 KRT19 SPTBN1 VASN PLEC C3AR1 P4HB NONO HDGF PTGES3 TNN SNRPD1 MFGE8 MAPRE2 ARF5 MYH9 COL18A1 IPO7 TGFB1 TLN1 LAMA4 TUBB MRC2 AHCY LAMA2 VNN2 POSTN NAP1L4 LAMA5 MASP2 PGD PLTP LYPLA1 AEBP1 CLTC EEF2 CNTN1 AHNAK LAMC1 DMBT1 TNXB EEF1B2 TUBB3 ARPC3 BCL9L CORO1C F13A1 LRP1 PREP EEA1 CCT7 NPTX1 PSMD2 PGM1 OIT3 TTN DNM1L ATP6V1A HGD ACTG1 S100A1 USP5 PLEK KRTDAP F10 HSPG2 KTN1 PDAP1 TBC1D31 PTMS RRBP1 UROD CAND1 AKR1B10 THBS3 TGFBR3 COL14A1 PSMA4 CD9 ITGA2 CLEC11A LAMB1 COL1A2 ARF4 AKR1B1 TUBB8 PSMB1 SERPINE2 DPYSL2 IGFALS UGDH ITM2B ASL SERPINH1 ACE APLP2 CCT6A KRT1 RBBP8NL EXT2 CHAD LGALS3BP NUCLEOLIN PYGB COL6A2 GPX3 SFXN2 YWHAZ S100A12 COL1A1 PIP4K2A PSMA3 PTPRD FAP ACTN1 NEO1 KRT9 RPLP2 QPCT EIF3I SPP2 ALDH3A1 APP PGLYRP2 TCP1 S100A6 EIF4B PTPRS ARL13A SSB EIF3L IGFBP2 RAN CAP1 PPP1R12A THBS4 MET PA2G4 DRG1 PRKDC VASP APOB TUBB6 SERPINE1 ISYNA1 IGF2 GPC1 CLIC4 PAK6 AGRN PLOD3 EML2 ITGB1 DKK1 RBP4 CCT3 GLG1 VWF ALDH9A1 MASP1 CEMIP G6PD HEXB ENO1 TSLIG3A LIMS1 ACTR3 IL6ST CBR1 ADAMTS13 PAFAH1B1 CTTNBP2 XPO1 CDH5 FCGBP COLEC10 FBLN5 EEF1G MAPRE1 RSU1 HMCN2 NOTCH3 KHDRBS1 PLXDC2 WARS1 EFEMP1 LTBP4 THBS1 FHL1 CHMP4A CLU SIRT3 SDC1 JAG1 ANXA1 KPNB1 VCAM1 PLOD2 COL3A1 KCTD12 PYGL TUBB4A NRXN1 MMP2 LMNA GDI2 FASN SPON1 CSE1L CAPZA1 PLOD1 PSMB2 BANF1 RELN DYNC1H1 ENO3 ACTR2 FGFR1 SND1 USP14 PAICS KRT18 FBLN1 COL6A1 PSMA5 ABHD17A ADK PSAP CORO1A CLIC1 NUTF2 MUC5AC PSMB5 HK1 PLA2G7 CHGA FMOD COPS3 CNTN4 GLA RPS5
